Paper: PMC9351215
Source: Rummagene, which extracts columns of genes from supplementary tables. Genes are given as human symbols even where the study used another organism, and not in the table's order.

Column: 13287_2022_3091_MOESM1_ESM.xlsx-Sheet1-Primer_name
Caption: repeated for 3 times. The information of the primers was listed in Additional file **1**  Additional file 1. Table S1: Primers used for real-time PCR
Genes (9): CCL20, CXCL1, FLG, GAPDH, HRNR, IL17A, IL23A, IL6, IVL
